Paper: PMC7058608
Gene lists read by software from the paper's tables and supplementary files (Rummagene). Names were converted to human gene symbols, whatever the organism studied; row order is not kept.

Column: 42003_2020_Article_804.nxml--Gene_symbol
Caption: correlated with the Braak LB staging scheme. These included BRGs (SCARB2, ELOVL7, SH3GL2, SNCA, BAP**1**)  Braak stage-related genes that previously have been associated with Parkinson’s diseaseSCARB2ELOVL7SH3GL2SNCABAP1ZNF184
Genes (6): SNCA ZNF184 BAP1 SCARB2 SH3GL2 ELOVL7

Column: 42003_2020_804_MOESM2_ESM.xlsx-Sheet1-Gene_symbol
Caption: on (i) the highest absolute Braak label correlation (|r|), (ii) highest absolute FC between R**1**  Supplementary Data 1
Genes (875): FBXL16 ENTPD5 PRTG COL26A1 AQP1 MPPED1 PSD ENC1 KHDRBS2 SERPINA6 CCK THEMIS BTN2A2 BZW2 EDIL3 SLC26A4 SBNO2 ZNF727 SLC35D4 ACVR1 ARHGAP15 HHEX HOXA5 RCAN3 HTR2A IGFBP2 CAMKK2 SLC22A4 ZDHHC23 GPRIN1 OSBPL3 DPP10 MAPK13 CACNB3 MPND ABTB2 DPF1 LTK NARF DAGLB SLIT1 WEE1 SLC60A1 TAGLN3 CARD6 CDKL1 IQSEC2 BRPF3 DAPK1 ID4 LMO4 BROX CHML SLC22A10 CRACDL PRKCB NOL4 NTN1 TAFA2 ARX FLRT2 NEUROD1 KRTAP19-2 ARHGAP12 POSTN GABRA4 MAB21L2 ADCY1 TMEM59L NEK2 FEZF2 ASB2 CORO1A GBP4 GYPB MGLL ZNF646 TBR1 TIMP4 GATA3 LIPG GPR21 EBF1 WWTR1 KCNC2 KLF10 RASSF8 LRRC7 RND1 CYP46A1 CYP11A1 FZD3 SYT15 PCDH8 COL4A4 YJEFN3 PDE11A SLC30A3 KCNMB4 SPRED2 MMEL1 ITPR1 SCIN RAB26 BMAL1 SPRN VGLL3 SMAP2 CYRIA RNF112 CGREF1 FRYL PTTG2 MARCHF3 ASGR2 AKR1C4 C10orf105 TNFRSF12A ADTRP EMILIN2 ANKRD34A SH3GLB2 MAST3 SP110 NUDT4B WIPF1 ARG1 C1orf115 PSD3 MCHR1 SH3D19 PHKA1 LRATD1 ADCY8 AGBL4 FHIP1B ARHGEF9 HOXB2 HPSE2 PLK2 LRRTM3 KCNIP3 NDNF CPXM2 ABHD3 CNKSR2 HPCAL4 CXCR4 VIPR2 MCHR2 ZBED1 ANKRD62 NCS1 GGN ARHGEF35 LIFR GPR6 SSBP4 IGHMBP2 NFATC4 RSPO4 SLC4A7 VWA5A RBM24 LARGE1 ZBTB16 RELL1 GAST NKX3-1 PRPS2 NELL2 KCNB1 PNCK RTN1 CDH10 ITPKA IER5L PDZRN3 GABRA2 RHOQ IFI30 PTGS2 CRIP2 PDE2A REEP3 CERS6 MGAT5B WDR49 MADD NPC2 NET1 FRMPD4 EMB MICAL2 ZNF184 STON1 BASP1 FOXL2 NEUROD6 SEPTIN10 STAMBPL1 PRR29 KCNMA1 HOOK1 SH2D3C SERPINH1 RS1 GAD1 GYPE PRRT1 LPCAT2 OVOL2 HLA-DPA1 ANKRD24 ZNF157 BID OXTR LMO3 KCNH3 HOXA2 KCNC3 CACNG3 KLHL13 VAT1 CTNNA1 MMD ELOVL7 RARB WNT7A PKDCC ADGRV1 SIPA1L1 GALNT9 DLX2 NPPA TSACC SATB2 SOWAHB FAM114A1 NEK7 GGCT BTN3A1 PARD3B OTUD7B LPAR6 ANXA8 FBXW7 EXOC6 AQP9 RTL10 FUT9 TTC9B NPTX2 FAP FGL2 ZBBX NUDT14 CHD7 RASL11B ABRACL SLC27A6 ACTL6B FAM81A TGFBR1 FBXO41 TANC1 GDA DACT2 PPP1R3D GLRA1 PKD2L1 SORCS3 S100A10 ACHE EPHX4 SAMD11 TGFBR3 SH2D1B LDB2 PDZD4 MOXD1 CHSY3 CAMKV MX1 ZFTA KCNJ3 PDE5A LRFN4 SGSM3 RTN4R NEURL1 SERPINB6 OXCT1 B3GALT2 ACTN1 HOXA7 CMTM3 CXCL3 KIF17 PTTG1 EGR3 GLDC HADHB ZBTB18 LGALS3BP CPNE5 PLEKHA4 CHODL NPTXR CDC6 ISM1 KCNV1 CHRM3 IFI44 SVOP PHACTR2 AKAP5 CFAP61 ATOH7 KCNJ4 HOPX ZFHX3 UEVLD FOXG1 PRSS16 ACLY FN1 GABRD BMAL2 NUPR1 PAK5 IRAG1 SLC35F4 OPN3 KCNS2 NUP42 ATP2B1 DRD1 NTN4 RGS7 SCN2A CORT CYP26A1 F2RL2 RAB15 RBMS3 RFTN1 SNCA HPCA AACS KANK4 TNNT2 HBQ1 SLC35F1 CFAP74 RBMS1 ONECUT1 TAC3 CALB2 EPHA4 TBXA2R CD44 SLC27A1 MYO5B RAPGEF4 PHACTR1 SKIDA1 KCNJ8 CBX6 RUNDC3A CAMTA2 FMNL2 GABRA1 CCDC141 ASPHD2 ARK2C TRIM54 SCD GBX2 CA7 HSPB1 MSN RFX5 NPM3 GMPR ATG101 SCN7A TEX29 KCNIP2 ADAMTS3 TIAM2 NXN KIAA1549L ATP11C PFKFB3 FBXO34 EGR4 NCALD CCKBR STX1A FAM162B R3HDM1 CTNNAL1 FREM3 APBA2 PAK6 GPM6A ZSCAN12 CDKL5 DOC2A BMPER HSPB3 ERG VIT SMOC2 NAGPA ICAM5 CSGALNACT1 ATP23 CD55 AMIGO2 WSCD2 ARHGAP24 GAS7 SLC22A13 CTDSPL GCNT4 POU4F1 CFAP52 CSMD1 SLC19A3 IFITM3 LNX1 SHC3 PGBD5 CHRD INPP5D VASP RAB2B GABRG3 RASAL1 ANO6 SCGB1D1 DGKA MFNG HOXB4 CCDC3 NPY5R SERPINF1 VIP GNG3 ERC2 AP1S1 RORB IRX5 PDPN NTRK1 PCDHGA12 IL13RA1 KCNN1 RASL10A GRIN2B AK5 CCNO ANKRD34B BCL11A PARP9 LGALS9C DCLK1 SYNPR DLX1 VPS37A PTPN3 SLC22A9 LHX6 CFC1 GRHL2 EPSTI1 SYDE2 TNNC2 ZNF497 NICN1 SERPINA1 LRRC46 PLIN3 SLC17A7 DLGAP2 PDZD8 REST FCGR2A TOX LINGO1 DACT1 FAM171B SEPTIN5 PRKCG CCDC152 CATSPERT TSPAN7 GALNTL5 LRRN1 TAMALIN FHL2 PTK2B TRIML2 PRKCE AP4S1 ZC3HAV1 GINS3 LRRC8B SPARCL1 DLEC1 LRRC63 RIN1 CXCL6 FXYD6 OLFM1 NTRK2 KHDRBS3 BHLHE41 BCO2 B3GNT4 SLITRK5 FAM111A BRINP2 SERTM1 KCTD16 RIGI CTNNA2 NETO1 B3GAT2 PPP3CA PDE10A FAM131A SLITRK4 HOMER1 TMEM121B MAL2 B9D1 NPAS2 DLGAP3 CLIC4 UNC13A EMID1 MRTFB STAT1 GALNT11 GALNT15 HLF UBA3 RAB40C COL4A3 CELF3 RIMS3 ATRNL1 EMX1 NECAP2 CAMK1G ABCG2 DDN GRIA3 ARHGEF25 KCNH1 PPL KLHDC8A CD74 PITPNM3 MEF2C TNS1 KLHDC3 CLCN5 FRMPD2 FMO2 STAC ZNF831 SP1 MAML2 STX19 RTP1 NELL1 NT5DC3 TPT1 DBX2 CDH9 DAO C1QL2 VSNL1 FADS3 PCSK1 TLX1 SIRPA EPS8 EPB41L3 CIT PPP1R37 KIF21A C1QL1 CRLF1 LAMB1 BATF3 CAMK4 CHCHD6 PPEF1 CAMK2A KCNS1 SPMIP2 COL18A1 OLFM4 ATP4A RHEBL1 UPP2 NOS2 STEAP1 H2AC20 RSPO2 MYOM1 SLC4A10 YPEL1 ZDHHC20 FAM89A RAB21 HOMEZ CASQ1 COL8A2 PLXNA2 FILIP1 CCNG2 ABI2 GLCE GPRIN2 TIPE1 SOWAHA SYNE4 TSPAN8 SLN ADCY2 SH2D5 GLTP INKA2 LCE3C SCARB2 ADM SYT16 IFI27L2 NGEF LMO7 RFTN2 PIRT NWD2 ST3GAL1 CIITA CHRDL1 STK33 CYP2J2 PCDH12 IRX2 VSTM2B KRT5 NPTX1 HOXD3 CHST1 CAMKK1 SSX2IP HRH1 SH3GL2 KIFC2 VANGL2 KITLG SMCO2 STAT6 PLD1 GABRA5 PLCB1 WNT11 CAMK1 ADAM11 CAPN2 EPOP PAK1 KCNF1 LRRTM4 UBE2QL1 EVI2B EXTL1 CARD10 TCIRG1 CREG2 GPR162 CAVIN1 MPP7 SPATA13 DLK2 SEC16B HMG20B SCARA3 FGF1 SEMA3C HOXA3 PDXP CRYM ID2 ITGB8 TES ABHD8 CDH22 HOXB3 ZFAND4 AR PI4KA VAT1L GRIN2A BAIAP2 LRTM2 SLC6A11 PICK1 POU6F2 ELOVL5 DLGAP1 NNMT RTKN2 ANLN C2orf80 ST8SIA3 ITGB1 NRARP HOXA6 DMTN SMIM43 LUZP2 RPRML COL5A2 CADPS2 LIMK2 GFAP CHN1 MYBPHL HS3ST2 BAIAP2L2 MEIS1 SNTB2 XKR4 UGT8 GLIS3 LRFN2 FCGRT SHROOM2 EDNRB ECEL1 SNX29 TIMP2 TMEM132D KCNT2 PBX3 CLGN MATK LYZL4 IRX3 MYT1L IL12RB2 STK32C CABP1 CRABP1 MYBL1 UNC5A TENT5A KCTD1 HABP2 TMEM255A LZTS1 KCNJ16 RXFP1 MAFB PDCD6 TOP6BL ABCC12 ABTB1 PADI2 PTPRC PTHLH RGS20 HOXA4 RASGRF2 THBS2 FOXA2 PWWP3B PKNOX2 FLRT3 OR52K2 NDFIP2 NR2E1 TMEM266 ADGRB2 MINAR1 CAMK1D SLC35F3 IPCEF1 EHD1 SUSD2 GPR22 DHRS7C BAP1 SLC20A2 OR14I1 PTPRR AASS PKIB BRMS1L LHX2 STK32A HOXB5 RASGEF1B DNAJC5G NKX2-2 CA11 PAH RNF152 RPS6KA1 HEYL HK2 GAP43 BTN3A2 HSD11B1L GRIA2 MUCL1 WASF1 FAM110C PITPNM2 SLC8A2 XAF1 NCAPG NHERF2 OTX1 ADGRB3 PRMT8 LRRC73 TNNI3K CAP2 DCAF6 GABRB2 NRP2 CUX2 BEX1 DIRAS2 SRRM4 KALRN PDP1 ADRA1B RPRM FLT1 LHX1 ARHGAP19 CAVIN3 SULT1C4 SOSTDC1 RTN4RL1 KIF5A POLR2J2 RAI14 LRRC4 SEC24D DRP2 LAMB3 ANXA2 TESPA1 CARD8 ST6GALNAC5 EPHB6 RGS4 SLFN5 MLIP NRGN HTR1F CHRAC1 GALNT17 KMO
